Paper: PMC12486636
Gene lists read by software from the paper's tables and supplementary files (Rummagene). Names were converted to human gene symbols, whatever the organism studied; row order is not kept.

Column: 12985_2025_2928_MOESM3_ESM.xlsx-Sheet1-node1
Genes (672): AADAC, AASS, ABAT, ABCB11, ABCB4, ABCC1, ABCG2, ACADL, ACADSB, ACKR2, ACMSD, ACOT12, ACOX2, ACSL1, ACSL4, ACSM2A, ACSS1, ACTL6A, ADAM9, ADD3, ADH1A, ADH1B, ADH1C, ADH4, ADH6, ADM2, ADRB2, AFM, AFP, AGR2, AGXT, AGXT2, AHSG, AKR1C2, AKR1C4, AKR1D1, AKR7A3, ALDH1L1, ALDH2, ALDH6A1, ALDH8A1, ALDOB, ALOX5AP, ALPL, ALYREF, AMDHD1, ANAPC7, ANG, ANGPTL3, ANGPTL4, ANLN, AOX1, APCS, APOA5, APOC3, APOF, APOH, AR, ARG1, ARHGAP11A, ARHGEF2, ARL2, ARL4A, ARPC3, ARPC5L, ASAP1, ASF1B, ASL, ASPDH, ASPM, ASRGL1, ATAD2, ATP1B3, AURKA, AURKB, AZGP1, B3GNT3, BAAT, BAK1, BAMBI, BAX, BBOX1, BCL9, BDH1, BEX3, BHMT, BHMT2, BIRC5, BLVRA, BUB1, BUB1B, C1S, C6, C8A, C8B, C9, CA9, CACYBP, CAD, CBX1, CBX2, CBX5, CBX6, CCDC97, CCL16, CCL20, CCNA2, CCNB1, CCNB2, CCNE1, CCNF, CD14, CD2, CD24, CD3D, CD7, CDC20, CDC25A, CDC25C, CDC45, CDC6, CDC7, CDCA2, CDCA3, CDCA4, CDCA5, CDCA7, CDCA8, CDCP1, CDK1, CDK2, CDK4, CDKN1C, CDKN2A, CDKN3, CDO1, CDS1, CDT1, CENPA, CENPF, CENPH, CENPM, CENPO, CENPQ, CENPU, CENPW, CEP131, CEP55, CERS5, CES1, CES2, CFHR1, CFHR2, CFHR3, CFHR4, CFHR5, CHAF1A, CHAF1B, CHD3, CHEK1, CHKA, CHTF18, CIP2A, CIZ1, CKAP2, CKAP2L, CKAP4, CKB, CKS1B, CKS2, CLDN4, CLIC1, CLK2, CMTM3, CNDP1, CNOT11, CNOT6, COPS7B, CORO1A, CP, CPB2, CPS1, CPSF6, CRMP1, CSNK1E, CTH, CTNNAL1, CTNND2, CTSV, CUX2, CXCL1, CXCL5, CXCL8, CXCL9, CXCR4, CYBA, CYP11A1, CYP17A1, CYP1A1, CYP1A2, CYP26B1, CYP2A13, CYP2A6, CYP2B6, CYP2C8, CYP2C9, CYP2D6, CYP2E1, CYP2J2, CYP3A4, CYP4A11, CYP4A22, CYP4F2, CYP7A1, CYP8B1, DAO, DBF4, DBN1, DCAF16, DCDC2, DCXR, DDR1, DDX11, DDX39A, DEF6, DEPDC1, DEPDC1B, DHX34, DIO1, DKC1, DKK1, DLGAP5, DLK1, DMGDH, DNM1, DNMT1, DNMT3A, DONSON, DOT1L, DPYS, DQX1, DSCC1, DSN1, DTL, DTYMK, DUOX2, DUOXA2, DUSP2, DUSP9, DVL2, E2F1, E2F3, ECT2, EEF1E1, EFNA4, EFNA5, EGLN3, EHHADH, EHMT2, EMID1, ENO2, ENPP7, ENTPD2, EPCAM, EPHX1, EPHX2, EPO, ESPL1, ESRP1, ETNK2, EXO1, EZH2, EZR, F11, F12, F13B, F7, F9, FABP4, FANCD2, FANCE, FANCI, FBL, FBLIM1, FBLL1, FBLN1, FBP1, FBXO5, FCER1G, FCGBP, FEN1, FETUB, FGA, FGB, FGFR2, FGFR3, FGG, FKBP10, FLVCR1, FNDC5, FOXA3, FOXM1, FRAS1, FSCN1, FTCD, FUBP1, FUT4, FZD1, FZD7, G6PD, GADD45G, GHR, GINS1, GINS2, GIT1, GLS, GLYATL1, GMNN, GNAZ, GNMT, GOLM1, GPC3, GPD1, GPD1L, GPLD1, GPT, GPT2, GPX7, GRB7, GSTA1, GSTA2, GSTM1, GSTP1, GTSE1, H2AC25, H2AX, H2AZ1, HAAO, HAGH, HAO1, HDAC1, HDAC2, HDAC7, HELLS, HGD, HJURP, HJV, HK2, HKDC1, HLA-DQA1, HLA-DQA2, HLF, HMGA1, HMGB2, HMGN1, HMGN4, HNF1B, HNRNPA1, HP, HPD, HPR, HPX, HRG, HSD11B1, HSD17B13, HSD17B6, IFNGR2, IGF2, IGF2BP1, IGFBP1, IGFBP2, IGFBP3, IKBKE, IL27, IL2RG, IL4I1, ILF3, IMPDH1, INTS8, IQGAP3, IRF3, ISY1, ISYNA1, ITGA3, ITGB4, ITIH1, ITPR3, IVNS1ABP, JAG1, JAK3, KAT2A, KIF11, KIF15, KIF18A, KIF18B, KIF20A, KIF23, KIF2C, KIF4A, KIFC1, KLKB1, KMO, KMT5C, KNG1, KNTC1, KPNA2, KRT17, KRT19, LAG3, LAMA5, LAMB1, LAMC1, LAPTM4B, LBP, LBR, LDHD, LDOC1, LECT2, LEF1, LEPR, LGALS3, LGALS9, LIG1, LIMK1, LMNB1, LMNB2, LPCAT1, LPCAT4, LSM7, LST1, LTB, LYZ, MAD2L1, MAL2, MAMLD1, MAPK13, MAPRE1, MARCKS, MARCKSL1, MASP2, MAT1A, MBL2, MBOAT7, MCM10, MCM2, MCM3, MCM4, MCM5, MCM6, MCM7, MDC1, MELK, MELTF, MEP1A, MEST, MICAL1, MID1IP1, MIOX, MKI67, MMP1, MMP11, MMP12, MMP14, MMP7, MMP9, MOGAT2, MSC, MT1G, MTF2, MTHFD1, MTHFD1L, MUC1, MYBL2, NAALADL1, NAGS, NAP1L1, NAT14, NAT2, NCAPD2, NCAPG, NCAPH, NCBP2, NCK2, NDC80, NEK2, NFKBIE, NHSL3, NOP56, NQO1, NR1I2, NR1I3, NSD2, NT5C3A, NUF2, NUP188, NUP210, NUP43, NUP62, ODC1, ORC1, PAH, PAK4, PBK, PCK1, PCK2, PCLAF, PCNA, PDCD1, PDK4, PDLIM7, PDX1, PEG10, PFKFB1, PFKFB3, PFKP, PFN2, PIF1, PIPOX, PKLR, PKM, PKMYT1, PKN1, PLAUR, PLG, PLK1, PLPP2, PLXNA1, PLXNA3, POLD1, POLD3, PON1, PPARGC1A, PPIH, PPIL1, PPP2R1A, PRKCD, PRKCI, PRMT1, PRNP, PRODH, PROZ, PRPF3, PSPH, PTTG1, RAC2, RACGAP1, RAD51, RAD51AP1, RAD9A, RASSF3, RBCK1, RBL1, RBP4, RECQL4, RELB, RFC4, RGN, RIBC2, RIDA, RMI2, ROBO1, RPL18, RPL27A, RPL28, RPL35, RPL35A, RPL39L, RPL8, RPLP0, RPLP2, RPS19, RPS21, RPS3, RPS5, RPS6, RRM2, S100A11, S100A13, S100A4, S100A6, SAA1, SAE1, SARDH, SCP2, SDS, SELENOM, SERPINC1, SET, SF3A2, SF3B4, SFN, SFPQ, SGCE, SGO1, SGPP2, SHCBP1, SHMT1, SINHCAF, SKA1, SKA3, SLC10A1, SLC16A2, SLC16A3, SLC1A2, SLC1A5, SLC22A1, SLC22A7, SLC28A1, SLC2A1, SLCO1B1, SMARCD1, SMG5, SMG9, SNAP25, SNRNP70, SNRPA1, SNRPB, SNRPD1, SNRPD2, SNRPE, SPC24, SPC25, SPHK1, SPINT1, SPINT2, SPP1, SRC, SRD5A2, STAT1, STMN1, STX3, SULT1B1, SULT1C2, SULT2A1, TACC3, TAT, TCF3, TEAD2, TFF1, TFR2, TGFB1, TK1, TM6SF2, TNNC1, TNNI2, TONSL, TOP2A, TPM2, TPX2, TRAF2, TRIM28, TRIP13, TROAP, TSEN34, TTK, TYMS, UBE2C, UBE2S, UBE2T, UCK2, UGT1A1, UGT1A3, UGT1A4, UGT2B15, UHRF1, UNC119, USP1, XRCC2, ZIC2, ZNF28, ZNF320, ZNF468

Column: 12985_2025_2928_MOESM3_ESM.xlsx-Sheet1-node2
Genes (689): ABCG2, ACADSB, ACSL1, ACSL4, ACSM2B, ACSS1, ADH1B, ADH1C, ADH6, AGXT2, AHSG, AKR1C4, AKR1D1, ALDH2, ALDH6A1, ALDH8A1, ANGPTL4, AOX1, APCS, APOA5, APOC3, APOF, APOH, ARPC5L, ASL, ASPM, ASRGL1, AURKA, AURKB, AZGP1, BAAT, BAX, BBOX1, BHMT, BHMT2, BIRC5, BUB1, BUB1B, C4BPA, C6, C8A, C8B, C9, CAD, CALU, CASP2, CBX2, CBX5, CBX6, CCL20, CCNA2, CCNB1, CCNB2, CCNE1, CCNF, CD3D, CD52, CD7, CDC20, CDC25A, CDC25C, CDC45, CDC6, CDC7, CDCA2, CDCA3, CDCA5, CDCA7, CDCA8, CDK1, CDK2, CDK4, CDKN1C, CDKN2A, CDKN2C, CDKN3, CDT1, CENPA, CENPF, CENPH, CENPM, CENPO, CENPQ, CENPU, CENPW, CEP55, CES2, CFHR2, CFHR3, CFHR4, CFHR5, CHAF1A, CHAF1B, CHD3, CHEK1, CHKA, CHTF18, CKAP2, CKAP2L, CKS1B, CKS2, CMTM7, CNDP1, CNOT6, COTL1, CP, CPB2, CPS1, CPSF6, CSNK1E, CTDSPL, CTH, CXCL1, CXCL5, CXCL8, CXCL9, CXCR4, CYP17A1, CYP1A1, CYP1A2, CYP26B1, CYP2A13, CYP2A6, CYP2A7, CYP2B6, CYP2C8, CYP2C9, CYP2D6, CYP2E1, CYP2J2, CYP3A4, CYP4A11, CYP4A22, CYP4F2, CYP4F3, CYP7A1, CYP8B1, DAO, DBF4, DBN1, DDX11, DDX39A, DEPDC1, DEPDC1B, DKK1, DLGAP5, DLK1, DMGDH, DNMT1, DNMT3A, DOT1L, DPYS, DSCC1, DSN1, DTL, DTNBP1, DUOX2, DUOXA2, DVL2, E2F1, E2F3, ECT2, EGLN3, EHHADH, EHMT2, ENO2, ENPEP, ENPP7, EPCAM, EPHB3, EPHB6, EPHX1, EPHX2, EPO, ESPL1, ETNPPL, EXO1, EZH2, EZR, F11, F12, F13B, F7, F9, FABP4, FABP5, FANCD2, FANCE, FANCI, FAXDC2, FBL, FBLL1, FBP1, FBXO5, FCER1G, FEN1, FGA, FGB, FGFR2, FGFR3, FGG, FMO3, FMO4, FOXM1, FSCN1, FTCD, FUBP1, FUT4, FZD1, FZD7, G6PD, GADD45G, GHR, GINS1, GINS2, GLS, GLYAT, GMNN, GNG4, GNMT, GOLM1, GPC3, GPC4, GPD1L, GPLD1, GPT, GPT2, GPX7, GSTA1, GSTA2, GSTM1, GSTP1, GTSE1, H2AX, H2AZ1, HAAO, HAGH, HAO1, HAO2, HDAC1, HDAC2, HDAC7, HELLS, HGD, HJURP, HK2, HKDC1, HLA-DQA1, HLA-DQA2, HLA-DQB2, HMGCS2, HMGN1, HMGN4, HNRNPA1, HOMER3, HP, HPD, HPR, HPX, HRG, HSD11B1, HSD17B6, IARS1, IGF2, IGF2BP1, IGF2BP2, IGFBP1, IGFBP2, IGFBP3, IL18, IL2RG, IL4I1, ILF3, IMPDH1, INSIG1, IQGAP3, IRF3, ITGB4, ITIH1, ITIH3, IYD, JAK3, KAT2A, KIF11, KIF15, KIF18A, KIF18B, KIF20A, KIF23, KIF2C, KIF4A, KIFC1, KLF5, KLKB1, KMO, KMT5C, KNG1, KNTC1, KPNA2, KRT19, LAMA5, LAMB1, LAMC1, LAPTM5, LBP, LBR, LDHD, LEF1, LEPR, LGALS3, LGALS3BP, LGALS9, LIF, LIG1, LMNB1, LMNB2, LPAR2, LPCAT4, LTB, LYZ, MACROH2A2, MAD2L1, MAMLD1, MAPK13, MAPRE1, MARCKS, MARCKSL1, MASP2, MAT1A, MBL2, MBOAT7, MCM10, MCM2, MCM3, MCM4, MCM5, MCM6, MCM7, MDC1, MED22, MELK, MEP1A, MEST, MFAP2, MGST1, MIOX, MKI67, MLLT6, MMP1, MMP11, MMP7, MMP9, MSC, MT1X, MTF2, MTHFD1, MTHFD1L, MTTP, MUC1, MYBL2, MYRF, NAGS, NAP1L1, NASP, NAT2, NCAPD2, NCAPG, NCAPH, NCAPH2, NCBP2, NCEH1, NCK2, NDC80, NEK2, NMB, NOP56, NPNT, NQO1, NR1I2, NR1I3, NSD2, NT5C3A, NTS, NUF2, NUP210, NUP43, NUP62, NXT1, ODC1, OGDHL, ORC1, ORC6, OTC, P3H4, PAFAH1B3, PAH, PAK4, PBK, PCK1, PCK2, PCLAF, PCNA, PDCD1, PDK4, PDLIM7, PDX1, PEG10, PFKFB1, PFKFB3, PFKP, PFN2, PHETA1, PHF19, PHLDA2, PIF1, PIMREG, PIPOX, PKLR, PKM, PKMYT1, PKN1, PLAUR, PLG, PLK1, PLOD2, PLP2, PLPP2, PLXNA1, PLXNA3, PMEPA1, PODXL2, POLD1, POLD3, PON1, PON3, PPARGC1A, PPIH, PPIL1, PPP2R1A, PPT1, PRG4, PRKCD, PRKCI, PRMT1, PRNP, PRODH, PROM1, PRPF3, PSPH, PTK7, PTTG1, PYCR1, PYGO2, RAC2, RACGAP1, RAD51, RAD51AP1, RAD9A, RAMP1, RASSF7, RBL1, RBP4, RCC2, RDH16, RECQL4, RELB, RETREG1, RFC4, RGS1, RHNO1, RHOV, RHPN1, RMI2, ROBO1, RPIA, RPL18, RPL27A, RPL28, RPL35, RPL35A, RPL39L, RPL8, RPLP0, RPLP2, RPS19, RPS21, RPS3, RPS5, RPS6, RPSA, RRM2, RTL8A, S100A6, SAA1, SAA2, SALL4, SARDH, SCMH1, SCP2, SDS, SELENBP1, SELENOW, SEPTIN2, SERPINA10, SERPINC1, SERPIND1, SERPINE2, SERPING1, SERPINH1, SET, SF3A2, SF3B4, SFI1, SFN, SFPQ, SGCE, SGO1, SGO2, SGPP2, SHCBP1, SHMT1, SINHCAF, SKA1, SKA3, SLC10A1, SLC16A3, SLC1A1, SLC1A2, SLC1A5, SLC22A1, SLC22A7, SLC25A15, SLC27A2, SLC27A5, SLC28A1, SLC29A4, SLC2A1, SLC2A2, SLC38A1, SLC51A, SLC6A1, SLC6A8, SLC7A1, SLCO1B1, SLCO2B1, SMARCD1, SMARCD3, SMG5, SMG9, SMOX, SNAP25, SNRNP70, SNRPA1, SNRPB, SNRPD1, SNRPD2, SNRPE, SNRPF, SOAT1, SOD3, SORD, SOX4, SOX9, SPC24, SPC25, SPDL1, SPHK1, SPINT2, SPP1, SPP2, SPTLC1, SRC, SRD5A2, ST14, ST6GALNAC4, STAT1, STEAP3, STIP1, STRN4, STX3, STX6, SULT1C4, SULT2A1, SUV39H2, TACC3, TAT, TCEAL9, TCF3, TDO2, TEAD2, TEAD4, TFDP1, TFF1, TFF2, TFF3, TFPT, TFR2, TGFA, TGFB1, TGIF2, THRSP, TIA1, TIMP1, TK1, TM4SF1, TM6SF2, TMC4, TMC6, TMEM147, TMEM201, TMEM86B, TMPRSS6, TMSB10, TNNI2, TNRC18, TONSL, TOP2A, TPD52L2, TPM2, TPM4, TPRN, TPX2, TRAF2, TRAF5, TRAIP, TREM2, TRIB3, TRIM28, TRIM31, TRIM45, TRIM50, TRIM55, TRIM71, TRIP13, TROAP, TSEN54, TTK, TTR, TUBA1B, TYMS, UBA2, UBAP2L, UBE2C, UBE2S, UBE2T, UCHL1, UCK2, UGT1A1, UGT1A3, UGT1A4, UGT1A9, UGT2B10, UGT2B15, UGT2B17, UGT2B4, UGT2B7, UHRF1, UNC119, UNC119B, UPB1, UPF3B, UPP2, UROC1, USP1, UTRN, VASP, VCAM1, VEGFB, VHL, VTCN1, WASF1, WDHD1, WDR62, WDR76, XDH, XRCC2, XRCC3, YBX3, YEATS2, YWHAZ, ZDHHC13, ZG16, ZIC5, ZNF385A, ZNF468, ZNF496, ZNF579, ZNF816, ZWINT
